Source: Rummagene, which extracts columns of genes from supplementary tables. Genes are given as human symbols even where the study used another organism, and not in the table's order.

Genes (5): BEX1 HSPA1B NPTX1 CXCL10 HSPA1A
Column: v1.xml-Table_1-Gene_symbol

Paper: PMC5203981
